Paper: PMC12528932
Source: Rummagene, which extracts columns of genes from supplementary tables. Genes are given as human symbols even where the study used another organism, and not in the table's order.

Column: main.nxml-Table_1-Protein_name
Genes (28): CAP2, MYOM3, HMCN2, MDH2, SLC25A11, GYG1, UBE2V1, PLIN4, OLA1, MAP4, RABGGTA, APOBEC2, CYB5R3, SERPINC1, SLC4A1, CUBN, PFN2, MCTS1, HSPB2, PGAM2, AOC3, EFL1, AGT, ADSL, EPM2A, CAND2, MIA3, C4A
